Gene lists read by software from the paper's tables and supplementary files (Rummagene). Names were converted to human gene symbols, whatever the organism studied; row order is not kept.

Genes (30): MAN2B2, GLA, MANBA, PLA2G15, ARSK, FUCA2, CTSF, GALNS, ARSA, CPQ, CTSC, FUCA1, GGH, NAGLU, CTSZ, LGMN, HEXB, HEXA, DNASE2, ASAH1, IDUA, CTSB, ARSB, CTSV, CTSL, NAGA, MAN2B1, AGA, GAA, GUSB
Column: fcell-12-1386149.nxml-TABLE_1-Gene_Symbol

Paper: PMC11076776
